Paper: PMC9397400
Gene lists read by software from the paper's tables and supplementary files (Rummagene). Names were converted to human gene symbols, whatever the organism studied; row order is not kept.

Column: nihms-1802167.nxml--Antibodies
Caption: Biosystems, Carlsbad, CA, USA according to the manufacturer’s instructions. Primer information is given in **Table 2**  qPCR forward and reverse primer sequences. The annealing procedures were performed at 60 °C for all primersALPCD31CD34Col ICol XIICP23DMP1DSPPNESOCPOSTNGAPDH
Genes (5): BGLAP, DSP, CD34, CEMP1, VEGFA
